Paper: PMC4923869
Source: Rummagene, which extracts columns of genes from supplementary tables. Genes are given as human symbols even where the study used another organism, and not in the table's order.

Column: srep28678-s3.xls-Dataset_S2-DATASET_S2_Shared_target_genes_of_WSSV_miRNAs_in_three_hosts_F_chinensis_L_vannamei_and_E_carincauda
Caption: Supplementary Dataset S2
Genes (35): DDX3X, MT-CO1, APCDD1, LDB3, TM2D2, GNAQ, FAXC, GPX3, NOVA1, SARM1, HNRNPK, FUBP1, RDX, NR3C2, TBPL1, XPO7, SHOC2, GPX4, RBM45, G3BP2, DDX17, PURB, UBE2N, SPSB1, CYLC2, CDK17, WDFY2, SRSF1, SELENOF, MSRA, RAB1A, SRSF2, TIAL1, SRPK2, PPP1R12A
